Paper: PMC9386042
Source: Rummagene, which extracts columns of genes from supplementary tables. Genes are given as human symbols even where the study used another organism, and not in the table's order.

Column: fbioe-10-958072.nxml--Abbreviation
Caption: were three copies per sample and per gene. The primers used were as follows (**Table 2**)  Primers of TJ genes for PCROCLNZO-1JAMACLDN1CLDN2CLDN4GAPDH
Genes (7): CLDN4 CLDN2 CLDN1 TJP1 F11R OCLN GAPDH

Column: DataSheet1.docx-0-Unnamed_0
Caption: Click here for additional data file
Genes (6): CLDN1 F11R CLDN4 OCLN CLDN2 TJP1
